Paper: PMC12729778
Source: Rummagene, which extracts columns of genes from supplementary tables. Genes are given as human symbols even where the study used another organism, and not in the table's order.

Column: biology-14-01637.nxml-Table_1-Gene
Genes (14): CSTF2T, WDR33, CPSF3, CPSF6, CPSF2, CPSF1, CPSF7, FIP1L1, CSTF1, CPSF4, CSTF3, SYMPK, NUDT21, CLP1
